Paper: PMC11681847
Gene lists read by software from the paper's tables and supplementary files (Rummagene). Names were converted to human gene symbols, whatever the organism studied; row order is not kept.

Column: PCMR-38-0.nxml-TABLE_1-Genes
Genes (21): FOXD3, PAX3, RAB27A, MITF, ANGPTL4, DSE, SOX2, TYR, SLC24A5, SOX10, EDN3, ETS1, MSX1, BMPR1B, SHH, EDNRB, SHROOM2, SNAI2, ATP6V0C, TYRP1, SLC45A2
